Gene lists read by software from the paper's tables and supplementary files (Rummagene). Names were converted to human gene symbols, whatever the organism studied; row order is not kept.

Genes (41): LHX2, LTBP1, ZFHX3, SVIP, PPARGC1A, ZNF488, MN1, PCDHB15, COMT, TFAP2A, KCNQ3, ESRRG, TFAP2C, SLC6A15, ASPN, TIPE3, SP100, RAMP1, CACNA2D1, FAM149A, RGS11, ST8SIA3, CXCL12, ZNF536, KCTD16, SHISA6, SLC17A6, KIT, GRIN2B, FGD3, KLHL14, ID1, BHLHE22, ANXA2R, PDE7B, NDST3, SERP2, POTEF, NEUROD6, MAB21L1, SAMD3
Column: 41537_2025_573_MOESM3_ESM.xls-Sheet0-Unnamed_5

Genes (39): PDE7B, SHISA6, CACNA2D1, KIT, RGS11, COMT, NEUROD6, LHX2, GRIN2B, LTBP1, MAB21L1, ANXA2R, TFAP2A, PPARGC1A, FGD3, SLC17A6, KLHL14, CXCL12, SLC6A15, ASPN, ZFHX3, ZNF536, TFAP2C, MN1, SP100, ZNF488, ESRRG, SVIP, SAMD3, RAMP1, TIPE3, BHLHE22, KCTD16, ST8SIA3, FAM149A, PCDHB15, KCNQ3, NDST3, SERP2
Column: 41537_2025_573_MOESM3_ESM.xls-Sheet0-Unnamed_6

Genes (8): CRACDL, RAMP1, ITPRIPL2, KCTD16, VSTM2L, IQGAP2, ID1, RGS11
Column: 41537_2025_573_MOESM7_ESM.xlsx-AT_VS_CTR-Unnamed_5

Genes (7): ITPRIPL2, CRACDL, VSTM2L, KCTD16, IQGAP2, RGS11, RAMP1
Column: 41537_2025_573_MOESM7_ESM.xlsx-AT_VS_CTR-Unnamed_6

Genes (161): PLPPR1, PLD1, HAS3, B3GALT5, TMEM163, RPS6KA2, PDE4B, COX7A2, SCN2B, ETV1, CREG2, SYT6, PDLIM2, GRIN2B, ELAVL2, VWC2L, BZW2, EVA1B, ANOS1, SCG5, SLC4A10, MTMR7, TMEM35A, PLBD2, DCLK3, SH2D3A, BMI1, CFAP107, ATP6V0B, SNAP25, PTPRR, RGS17, MPPED2, PDE5A, LHX6, RGS4, SLC25A27, NCMAP, NSG1, INSRR, JAK3, CAMK2N1, RPP25, NFIX, MOCOS, GPR4, AK7, RAPGEF4, CORO1A, ABHD10, IL6R, SSTR1, SCN1A, BTBD3, RAB13, IL1RAPL2, STK17B, PLAT, FOXP2, ACSL4, CYP2W1, MAST4, UNC93B1, EVC, NAP1L3, SMIM18, CCDC8, IGSF5, TXNIP, IGDCC3, LYPLA1, SLCO5A1, RNF138, CPLX2, NAP1L5, AKR1C1, GAL3ST4, ZBED8, SLC17A6, MICU3, MEIS1, IBA57, BOK, EIF1AX, NFE2L3, KBTBD8, BMP3, LRRC8B, CD200, H6PD, TFAP2E, NEK5, CA10, ACBD7, CACNA2D1, ETNK1, ARL6IP6, TCIM, SLC38A2, RCAN2, SPOCK3, PRKG2, ZNF469, GRB10, MYC, CCDC170, CNTFR, MYOM3, KPNA5, FBXL15, GSG1L, CCL22, RFX2, TRIB1, VAV3, GRIA1, HMGCR, UBE2QL1, REC8, RIMBP2, VSTM2L, EBF2, LYNX1, CHN2, CYP2B6, EPHA3, CCZ1, RAE1, CRB2, CBFA2T3, RIMS2, STXBP6, MZT1, LRCH2, PPP4R4, TRAPPC2, NKAIN2, VWA5B2, UBTD1, KCND1, A2ML1, VWA5A, FUT9, ABCC5, AASDHPPT, SCML1, TACR1, CCL28, DIRAS2, PLD2, DNAJB9, EPAS1, ATP8A1, PPP1R17, RND1, PKIA, CNR1, FAM78B, PPP1R1B, ID1, GJD2
Column: 41537_2025_573_MOESM7_ESM.xlsx-UT_VS_CTR-Unnamed_5

Genes (158): BZW2, CHN2, SSTR1, DCLK3, LYNX1, PLD1, SPOCK3, CNR1, AASDHPPT, TFAP2E, PPP1R1B, ARL6IP6, RFX2, LHX6, IBA57, SLC17A6, ELAVL2, VAV3, GAL3ST4, NFE2L3, RIMS2, BOK, SCN2B, PLPPR1, RCAN2, MOCOS, B3GALT5, STK17B, CCL22, EVA1B, CAMK2N1, HMGCR, CFAP107, PRKG2, IGSF5, RAE1, PLAT, SYT6, SLC25A27, TRIB1, IL1RAPL2, UBTD1, MICU3, RGS4, RAPGEF4, SCG5, RPP25, PDE5A, SH2D3A, NSG1, ATP6V0B, CCL28, PDLIM2, PPP1R17, DNAJB9, MYC, MAST4, KPNA5, NEK5, GRB10, CA10, ABCC5, RNF138, MEIS1, LYPLA1, VWA5A, EPAS1, SCN1A, INSRR, SLC38A2, BMP3, ABHD10, RGS17, BMI1, IL6R, EBF2, PLD2, VSTM2L, UNC93B1, CCDC8, CRB2, HAS3, CORO1A, UBE2QL1, KCND1, CYP2B6, PDE4B, JAK3, CCDC170, COX7A2, ACSL4, SCML1, FAM78B, CBFA2T3, BTBD3, MYOM3, SMIM18, NAP1L5, H6PD, ETNK1, TMEM35A, RAB13, ATP8A1, LRCH2, TXNIP, NAP1L3, EIF1AX, PTPRR, GPR4, ACBD7, NKAIN2, CACNA2D1, STXBP6, TACR1, REC8, IGDCC3, PLBD2, EVC, NCMAP, FOXP2, RPS6KA2, ETV1, ANOS1, NFIX, VWA5B2, SLC4A10, KBTBD8, A2ML1, SLCO5A1, CD200, CREG2, PPP4R4, MPPED2, MTMR7, ZNF469, FBXL15, PKIA, CYP2W1, RIMBP2, TRAPPC2, MZT1, LRRC8B, DIRAS2, AK7, FUT9, ZBED8, RND1, VWC2L, GJD2, GSG1L, EPHA3, GRIA1, GRIN2B, CNTFR, TCIM, CPLX2, SNAP25, TMEM163
Column: 41537_2025_573_MOESM7_ESM.xlsx-UT_VS_CTR-Unnamed_6

Genes (6): CALB2, NFIC, ID1, TBX1, STUM, SLC17A7
Column: 41537_2025_573_MOESM7_ESM.xlsx-AT_VS_UT-Unnamed_5

Genes (5): NFIC, CALB2, STUM, SLC17A7, TBX1
Column: 41537_2025_573_MOESM7_ESM.xlsx-AT_VS_UT-Unnamed_6

Paper: PMC11836399
